Paper: PMC5443783
Source: Rummagene, which extracts columns of genes from supplementary tables. Genes are given as human symbols even where the study used another organism, and not in the table's order.

Column: 41598_2017_Article_2414.nxml--name; 41598_2017_Article_2414.nxml--gene_id_human
Caption: As seen in Fig. **1**  GPCRs significantly expressed only in the PGE2-G-responding cell lines RAW264.7 and H1819HEK293ENSG00000171631ENSG00000184451ENSG00000188822ENSG00000119714ENSG00000169508ENSG00000183484
Genes (6): P2RY6, CCR10, GPR132, GPR68, CNR2, GPR183
